Paper: PMC12150312
Gene lists read by software from the paper's tables and supplementary files (Rummagene). Names were converted to human gene symbols, whatever the organism studied; row order is not kept.

Column: pr5c00149_si_002.xlsx-Identified_Protein-Unnamed_1
Genes (810): IGFBP1, PSMB3, FCGR2A, ANPEP, ITLN1, KRT73, APCS, TPI1, SERPINB4, OAF, PEAR1, SEPTIN7, ITLN2, VWF, ANXA1, PSMB1, KNG1, KRT77, INTS10, RSU1, MRC1, PSMA6, FRMPD1, PLXNB2, TNC, LBP, CAPN1, COL6A2, SERPINA7, RPL7, PRSS3, MPIG6B, GANAB, BAIAP3, ITGA2, RELN, CPN1, FAM3C, ATP1A1, F5, PLEK, PROCR, APOF, AGRN, ATIC, NCAM2, ARPC1B, C9, CFB, NDST1, EIF5A, ANKRD30B, ALB, ITGB3, TLN2, RECK, CD109, F12, MAPRE1, C1S, COLEC10, SPG11, TFPI, VCP, ICOSLG, DBH, HLA-A, EXT2, TFRC, ARPC2, HPR, PGLYRP2, NEK2, BRD9, CAVIN2, SLPI, TF, MERTK, QSOX1, TLN1, TIE1, PLTP, CA3, CD44, IL6ST, LDHA, SERPINA10, SAA4, AHCY, CAPZB, C1QA, CD82, RNASE1, FGA, WDR1, AKR1A1, HLA-C, PGD, PZP, TSPAN32, SERPINC1, CAPZA1, EHD3, MBL2, UBA1, ANXA6, H1-2, UGDH, MCAM, COL18A1, PPP1CA, PEBP4, ALDOC, ADK, PSMA1, RAN, AMBP, ZBTB18, HPD, LCN1, KRT78, GSTO1, S100A6, TTN, HSPA5, MYH10, ACTR3, IGFBP3, TUBA4A, PON1, ERAP1, EPCAM, ORM1, ICAM2, CNTN1, FGL1, PROZ, APOB, C5, MYOC, GNAI2, TINAGL1, COL12A1, ALDOB, CST6, RAP1B, TGFBI, NOTCH3, APOD, FABP5, FTL, PABPC1, DYNC1H1, CTSD, NME1, SIGLEC16, ADAMTS13, PTPRJ, FHL1, LYVE1, HYI, TAGLN2, RNH1, PPIF, CD59, ERAP2, POSTN, ACTA1, FCN3, ENO3, PRKCSH, CSF1R, COMP, ANG, TSPAN14, FCGR3A, SERPINA4, KRT3, VCL, FABP1, CFH, CAP1, AGT, IDH2, MYL6, CAT, KRT4, ENPP2, EFEMP1, ORM2, ACTN1, CLTC, SERPINB12, KLKB1, EEF2, CCIN, FGFR1, H1-0, DDX39B, PI16, PNPLA8, DPYSL2, CORO1A, CFHR3, GM2A, MDH1, LOXL2, ARG1, ILK, FARP1, CFI, GSR, ADIPOQ, PRH2, GOT1, CCT4, FCRL5, C1QB, CFP, CA2, VCAM1, MYH11, THBS1, IGF2R, ITIH4, ANGPTL3, YWHAE, HSPA8, IL1RAP, FLG2, NAGLU, C8G, STAT1, CD93, COLEC11, PTGFRN, KPNB1, FGG, FSTL1, NRP1, COL6A1, RAB10, TUBB1, C1QC, TKT, DSP, POTEE, MASP2, MB, S100A4, MET, SERPINA5, LAMA2, FLNA, TUBB, CFHR4, TMSB10, PON3, PFN1, CSRP1, B2M, C1RL, DDX46, CETP, HBB, PSMA5, SERPINA3, IGLL5, FLT4, CDH13, PGAM1, TGFB1I1, CTBS, CLU, KPLCE, FLNC, UGT8, APOH, PLXNB1, MED23, AFM, LTA4H, TMSB4X, ALPL, PFKP, VCAN, TUBB4B, ARPC5, ALCAM, HBD, PKM, CNTN3, ADA2, SARS1, LYZ, KRT14, ITIH2, ITGA6, NPEPPS, PRDX2, YWHAG, GP1BB, HRG, PPBP, MASP1, GSTA5, CALML5, EML2, CRP, FAM20C, MYH9, LAMA5, LRG1, CNDP1, KPRP, TTC21B, LCAT, PSMC3, ECM1, KRT6A, PDIA6, FCN2, MFGE8, SLC4A1, TGOLN2, SDCBP, IGFALS, PCOLCE, PSMA3, COL5A1, F13A1, TPM1, RAB1A, CD36, ENG, PNP, FCGR3B, GP1BA, CFHR1, F7, CCL14, CST1, CDH5, B4GALT1, ASGR2, LIMS1, EXTL2, AOC3, COL1A1, COL14A1, CTSA, ADGRF5, PSMA7, GPLD1, APOC1, EHBP1L1, FBP1, ARAP2, CTSZ, F10, SOD1, CD84, PSMB2, PRG2, ACTBL2, PRDX1, HEG1, FCGBP, PRG4, CRISP3, COL1A2, RAB2A, LAMC1, CLIC1, ASL, CDIPT, PRDX6, MEGF8, CMBL, ALDH1L1, ALDH9A1, USO1, NCAM1, ARPC4, JCHAIN, ADGRG6, SAA1, L1CAM, HABP2, FUCA1, EGFR, FAP, ST3GAL6, ACLY, ARF5, LGALSL, PHGDH, YWHAB, MRC2, COTL1, SH3BGRL3, XPNPEP1, PAPLN, SULT1E1, C4BPA, HYOU1, CHI3L1, FKBP4, GOLM1, PROC, NECTIN1, PEBP1, SERPINA6, PTPRG, CD5L, HSPA13, SERPINB1, S100A8, ATP5F1B, FAT4, ITIH1, CTSB, CNTN4, HMGB1, TGM3, HAPLN3, TIMP1, HPX, ZYX, CFHR5, SERPINA1, CALD1, CAND1, IGL, ARHGDIA, PTGDS, IQGAP1, ENDOD1, APOA2, CKB, ADAMTSL4, CACNA2D1, AHSG, TSG101, SAA2, CD81, APOC4, HSPB1, NRP2, SNED1, CCDC33, CRTAC1, PCDH12, TSPAN15, SERPINF2, SERPIND1, PGK1, DNM1L, HK1, G6PD, PLG, APOA4, SERPINH1, CCT3, ARHGDIB, LUM, ALDOA, IGF2, CCT8, APOC2, GP9, H1-4, TALDO1, GGCT, APMAP, RTN4, PYGL, GSS, CP, PTGR2, CPAMD8, CST3, EZR, NPC2, SERPINA11, SERPINF1, ITGB1, TUBA1C, MAT2A, PDGFRB, F11R, VASP, UQCRB, LPA, CDH1, TSPAN33, GPNMB, SEMA4B, PIGR, MTPN, LCP1, DPP4, DMRT2, PSMD5, ITGA3, HSP90AB1, ANXA2, PCDH18, FGB, APP, FASN, ANXA5, FAH, IGLL1, C8B, KRT10, P4HB, S100A7, ME1, PTPRB, LOC102724971, TPM3, FAM161B, CFD, SMPDL3A, GLO1, PCYOX1, SBSN, PF4V1, JUP, CTSH, ADGRL4, GAPDH, KRT9, PF4, SSC5D, ITGA2B, DAG1, B4GAT1, LOC102723407, APOE, A1BG, C3, STXBP5, CPB2, XPNPEP2, PPARD, ROBO4, CLEC11A, YWHAZ, SLC3A2, F13B, RBP1, SLC2A1, NID1, GGH, APOM, ARF6, PLXDC2, KIT, DMKN, CDH11, LTF, RBP4, SPARCL1, CTTN, HP, CFHR2, FMOD, MINPP1, STK35, F2RL3, F9, CDSN, GPI, HBA2, ENO1, KRT17, BPGM, SELENOP, DSG1, CYB5R3, SNCA, PRDX5, A2M, ZNF263, EEF1G, SIRPA, MAN2A2, PDIA3, AFP, ARF4, LDHB, PAM, KRT7, SEPTIN9, STXBP2, ACE, KRT13, PLOD1, DSC1, LTBP1, PDCD6IP, IGFBP2, BTD, SERPING1, CD14, SHBG, MICALL2, CFL1, HSP90AA1, SELL, USP49, SH3BGRL, OIT3, C4B_2, FERMT3, F2, YWHAH, GOT2, CAPNS1, MAN1C1, C1R, CLEC3B, FLNB, C4BPB, STOM, C6, SRA1, ITIH3, PCSK9, IGFBP7, CA1, XPO1, SELENBP1, CCDC13, PDE5A, SRC, SVEP1, EMILIN2, LAMP2, LAMP1, ARPC3, IL1R2, JAML, THBS4, S100A9, ACHE, CPQ, GC, ART3, APOA1, ABI3BP, FBN1, BLVRB, OLFML3, KRT1, KRT2, BCHE, ACTC1, FBLN1, CLSTN1, ANTXR2, VNN1, LILRA3, CSTA, VSIG4, LRP1, ACTN3, ACO1, GSTP1, MST1, FUCA2, C2, VDAC3, CAMP, RAC2, CD9, ADH5, CR2, C8A, CD226, SOD3, C4A, PPP2R1A, RGN, TBXAS1, SOD2, MAN1A1, IGFBP4, LCN2, BLMH, PRDX4, ENPEP, C1orf56, DNAH8, HSPG2, CD163, SPP2, TPM4, PKHD1L1, CDH6, CHGA, HRNR, EIF5, EMILIN1, SPARC, PROS1, KRT6B, HMGB2, PIP, ARFIP1, HSP90B1, PYGB, MAN2A1, APOL1, GSN, HS3ST1, GCLC, LAMB1, MMRN1, RPS3, RAB27B, ACTN4, CPN2, ASS1, KRT71, UMOD, ANGPTL6, GNPTG, NAP1L1, KRT5, RBM22, GP5, MAPRE2, PLA2G7, PGM1, AHNAK, NEO1, B3GNT2, PDLIM1, HGFAC, IGFBP5, PTPRF, CD58, H4C16, AZGP1, COL6A3, ACTB, VTN, APOC3, PDIA4, CYCS, DCD, ACTR2, MSN, PECAM1, UBE2O, PTPRM, IDH1, EIF4A1, DPEP2, RNASE2, GDI2, PPIB, VASN, FETUB, C7, FCN1, TTR, MDH2, STIP1, ICAM3, CHL1, RNASE4, BST1, RARRES2, PVR, OGN, UGP2, TNXB, AKR1B1, HLA-B, SERPINE2, LGALS3BP, GPX3, WDR97, PARVB, GDI1, ATRN, F11, FN1, EXT1, SEPTIN11, KRT16, PODXL, CORO1C, DSG2, TXN, SUPT5H, PPIA, OSMR, CALR, TCP1, ICAM1, SERPINB3, MMP2, PTPRS, H6PD, PEPD
